Paper: PMC3632591
Source: Rummagene, which extracts columns of genes from supplementary tables. Genes are given as human symbols even where the study used another organism, and not in the table's order.

Column: pone.0061768.s018.xlsx-Table_S-8-Symbol
Caption: and Fas were primary contributors at 25, 8 and 8 connections, respectively (Figure 7B, **Table S8**)  Microarray connectivity pathway. (XLSX)  Click here for additional data file
Genes (65): TPX2, GORAB, PRNP, MCM8, CRYAB, KLF5, CCNE2, TRPV1, GCLC, GSTP1, SPARC, MYBL1, MMP2, GDF15, CDH13, SPAG5, SMC4, PBK, MGMT, TYMS, LGALS2, LGALS3BP, ABCG5, CCNE1, AURKB, NEFL, MUC1, MYBL2, CCN5, ANKZF1, BRCA2, MELK, CHRM3, SERPINB9, TRIM37, SORT1, KIF20A, UGT1A6, MDM2, TXNRD1, ALDH3A1, ANXA13, NEFM, FAS, KNTC1, LPL, CUL2, GRIA3, CCNG1, RHOC, CFD, CA2, A1BG, RACGAP1, LEPR, CDKN1A, BARD1, NQO1, RAD51, ERMP1, CDKN1C, PRND, RRN3, CYP2E1, PHGDH

Column: pone.0061768.s019.xlsx-Table_S-9-Symbol
Caption: Cuffdiff (Cdk1, CCnd1, Cdk1 and Fas had 24, 21, 14 and 5 respective connections; **Table S9**)  Cuffdiff connectivity pathway. (XLSX)  Click here for additional data file
Genes (42): TNFRSF9, VDR, NUF2, CDKN2C, CRYAB, CDK1, PTTG1, GSTP1, AURKB, DDR1, ALDH3A1, MST1R, NOL3, MYBL2, A1BG, MGMT, GSTA2, PRNP, RAD51, ESPL1, CDKN1A, CDKN3, CEP55, TUBB6, NQO1, CCND1, CDH13, GJA1, SLC7A11, UBE2S, CA2, DLGAP5, CKAP2, CENPF, TTK, FAS, DDIAS, PHGDH, BTG2, ELOVL7, DCDC2, TYMS

Column: pone.0061768.s020.xlsx-Table_S-10-Symbol
Caption: that could be directly or indirectly regulated by E2f1 using IPA’s Grow Pathway algorithm (**Table S10**)  E2f1 connectivity pathway. (XLSX)  Click here for additional data file
Genes (209): APBB3, CCL21, NCAPH, RGS5, DSN1, GCGR, LAMA5, SOX9, SFRP1, PKLR, HMGB2, IQGAP3, RRM2, CDK10, CEP76, HLA-DQB1, MMP12, GSTA1, ABCC1, SACK1F, RAD18, MUC1, MCM6, SPAG5, TACC3, SULF2, APP, ANXA13, TLR1, P2RY2, P2RX1, AURKB, GSTA5, BOK, SERPINB1, FGF1, ACOT9, KNL1, PBK, UBE2C, NDRG1, TOP2A, PRKCZ, CLEC4M, DCN, CHAF1B, EGLN3, SMC2, MAD2L1, GPX2, UBE2T, MCM3, INCENP, AOX1, PLN, RBL1, ASPM, PDGFD, CCN5, NUF2, MGAT3, MTHFD1L, VEGFA, VDR, GSR, HLA-DQA1, GJA1, TSPAN8, PRKAB1, CLDN1, MELK, ID1, MCM5, PRMT2, GNAI1, ALDH3A1, PPIC, TNFRSF9, HTATIP2, GSTM5, RHOC, MYBL1, MDM2, CD320, DMBT1, INHBA, CCNA2, GRIA3, VLDLR, FABP4, SEMA3B, COL14A1, H2AC20, PCLAF, SQLE, GSTA2, WFIKKN2, CENPE, NDC80, CELA1, HLTF, ANXA5, LGALS3BP, ABCC3, GCLC, PLG, ITGB4, GCLM, NQO1, CYP4V2, TYMS, SERPINB9, FAS, STMN1, CDKN1C, PMCH, TPX2, FADS2, NCF2, CDKN1A, MGMT, LDLR, KIFC3, MET, EDNRB, BAX, ATF5, RAD51, HSP90AA1, SGCB, DLGAP5, GDNF, MAP4K4, PSAT1, KIF15, PRNP, SLC25A4, KIF23, NOL3, IDI1, DBP, TXNRD1, NUSAP1, CDKN3, IGFBP7, NAP1L2, PRRG4, WNT4, L3MBTL2, ITGA5, EZR, CYP2E1, MFGE8, XRCC6, KIF11, XPC, SACK1D, UGDH, CFTR, MMP2, KIF20A, PHLDA3, ADAMTS7, EPCAM, CEP55, CRYAB, STAR, FBXO5, CLIC5, A2M, BARD1, HMMR, TTK, GPLD1, SLC5A1, GSTP1, SMC4, CA2, DDR1, KIFC1, NPDC1, ACSL3, DCTD, TFF3, E2F1, LPL, LGALS2, FADS1, MME, EHF, PAK1, ASF1B, CNKSR1, PLK1, CDK1, CYP2B6, ECT2, PTTG1, RACGAP1, PHGDH, ESPL1, MYBL2, NCK2, FANCD2, CDKN2C, CENPF, GRIA2, RAP1GAP, CCNG1

Column: pone.0061768.s017.xlsx-Table_S-7-Symbol
Caption: showing 46, 28, 27, 14, 12, 10, 9, 8, 8, 8 and 8 connections (**Table S7**)  DESeq connectivity gene pathway. (XLSX)  Click here for additional data file
Genes (137): HTATIP2, GRIA2, RAD51, MAP1B, KNL1, POLD2, UBE2C, TTK, STAR, GSTP1, PHGDH, RHOC, TRIM16, GDF15, INHBA, A1BG, NUSAP1, DLGAP5, HLA-C, NQO1, MCM5, MDM2, TSPAN8, DDR1, LGALS3BP, NEFM, SEMA3B, RAD18, CXCL13, RACGAP1, MUC1, LAMA5, TFF3, CHAF1B, PPIC, EGLN3, PHLDA3, MYBL2, GCLC, IQGAP3, VDR, E2F1, SACK1D, CCN5, NCK2, SERPINB1, CDK1, CDKN2C, KIF11, CEP55, PBK, TNFRSF9, GTSE1, MTHFD1L, AKR1B10, NEFL, IGSF1, GULP1, NRCAM, CLSPN, FABP4, UBE2T, MAD2L1, ACTA1, COL4A3, ABCG5, FGF1, CX3CL1, ALDH1A1, CNKSR1, MMP12, ELAVL2, PLK1, LEPR, AURKB, SGCB, CENPA, EHF, CRYAB, ABCC3, CCNG1, HMMR, PSAT1, KIF23, GDNF, CDKN1C, GRIA3, FANCD2, MCM6, VLDLR, MCM3, GABPB1, ALDH3A1, CDH13, CCNA2, PCLAF, NDC80, TOP2A, ANXA13, WNT4, NOL3, BARD1, ASF1B, CLIC5, ALDH1A2, SPAG5, CDCA2, CENPF, CA2, LGALS2, DAB1, PRNP, MYBL1, PTTG1, KIFC1, ESPL1, SORT1, PPP1R1B, NAP1L2, CDKN3, LAMC2, MELK, MGMT, CKAP2, CENPT, TYMS, ABCG8, GSTM5, S100G, BOK, LPL, NUF2, KNTC1, CDKN1A, ST8SIA1, SLC7A11, PLN
